Paper: PMC13683642
Gene lists read by software from the paper's tables and supplementary files (Rummagene). Names were converted to human gene symbols, whatever the organism studied; row order is not kept.

Column: Table1.docx-0-Experimental_Group; Table1.docx-1-Group; Table1.docx-2-Group
Genes (5): GP2, CD36, GP6, GTPBP1, GP5
